Gene lists read by software from the paper's tables and supplementary files (Rummagene). Names were converted to human gene symbols, whatever the organism studied; row order is not kept.

Genes (12): ALDH1A2 ASTN2 CAMK2B CHST11 DOT1L GDF5 GLT8D1 GNL3 IFRD1 MCF2L NCOA3 TP63
Column: hmg-2017-tf-01185_hackinger_supplementary_data_ddx285.docx-0-Locus
Caption: FN- or LSBMD, including the SUPTH3/CDC5L locus, which is close to RUNX2, and KLHL42/PTHLH (**Supplementary Material, Table S1**)  Click here for additional data file

Genes (81): AIG1 ANAPC1 AP4E1 APCDD1 ARL11 BRAT1 CACNA1I CACNB2 CCDC170 CLCN7 COL11A1 CRHR1 CST3 CTBP1 CYP19A1 DAB1 DIS3L2 EDEM2 EGFR EMSY EYA2 FAT3 FBXO15 FBXO46 FOSB FOXK1 GABRG3 GRIK3 HNRNPA1L3 IDUA IFRD1 ILDR1 ITGA2 ITPR1 IYD KCNMA1 LGR4 LRP5 LRRFIP2 MACF1 MAP2K5 MAPT MBNL2 MRPL22 MRPL33 MYH11 NOTCH4 NRCAM OCIAD1 OSBPL2 PAPLN PDIA6 PDXDC1 PLCB4 PTCH1 RBBP6 RNF220 RPS6KA5 RTP4 SCYL1 SEMA3A SGK1 SLC39A11 SMAD3 STXBP6 SUGCT SUPT3H TLX1 TNFRSF11A TOP6BL TRANK1 TRPS1 TSPEAR TTC28 TTC7B UPK3A WLS WNK2 WSCD1 ZBTB20 ZBTB35
Column: hmg-2017-tf-01185_hackinger_supplementary_data_ddx285.docx-5-Unnamed_2
Caption: FN- or LSBMD, including the SUPTH3/CDC5L locus, which is close to RUNX2, and KLHL42/PTHLH (**Supplementary Material, Table S1**)  Click here for additional data file

Paper: PMC5886098
